Gene lists read by software from the paper's tables and supplementary files (Rummagene). Names were converted to human gene symbols, whatever the organism studied; row order is not kept.

Genes (36): ARHGEF2 ATRX ATXN2 ATXN2L BAD BAG3 BNIP2 EEF1D HIPK1 JADE1 JUN KRT5 MAP1B MAP2 MCL1 MECP2 MED1 MTDH MYBBP1A MYC MYCBP2 NDRG1 NMT1 NUCLEOLIN PLAA PLPP1 PTPN13 RBBP6 RPS6 RSL1D1 RTN4 SERBP1 TP53BP2 UNC13B VCAN WTAP
Column: 13071_2024_Article_6273.nxml-Table_2-Gene_name

Genes (1580): AAAS AAK1 AARSD1 ABCB1 ABCC1 ABCC3 ABCC4 ABCF1 ABLIM1 ABR ABRAXAS1 ACAP2 ACIN1 ACLY ACSS2 ACTA1 ACTG1 ACTN1 ACTR8 ADAM10 ADAM17 ADAR ADCY6 ADD1 ADD2 ADD3 ADGRG1 ADGRL2 ADNP ADO ADRM1 AEBP2 AFDN AFF1 AFF4 AGFG1 AGO2 AHCTF1 AHNAK AHNAK2 AJUBA AK2 AKAP1 AKAP10 AKAP11 AKAP12 AKAP13 AKAP8 AKR7A2 AKT1S1 ALDOA ALKBH5 ALKBH8 ALMS1 AMOT AMOTL1 AMPD2 ANAPC1 ANKRD11 ANKRD12 ANKRD31 ANKS6 ANLN ANXA13 ANXA2 AP1AR AP3B1 AP3D1 APBB2 APC APEH APEX1 APOBEC3B APOOL ARCN1 ARF4 ARFGAP2 ARFGEF1 ARFGEF2 ARG2 ARGLU1 ARHGAP1 ARHGAP11A ARHGAP12 ARHGAP21 ARHGAP23 ARHGAP27 ARHGAP29 ARHGAP32 ARHGAP33 ARHGAP42 ARHGEF1 ARHGEF11 ARHGEF12 ARHGEF2 ARHGEF28 ARHGEF5 ARHGEF7 ARID1A ARID1B ARID2 ARID4A ARNT ARVCF ASH1L ASPM ASXL1 ASXL2 ATAD1 ATAD2 ATAD2B ATAD5 ATE1 ATF7 ATF7IP ATG16L1 ATG16L2 ATG2B ATL2 ATM ATN1 ATP1A1 ATP2B1 ATP5F1C ATP7A ATRIP ATRX ATXN1 ATXN1L ATXN2 ATXN2L ATXN7 ATXN7L1 ATXN7L2 AXIN1 BACH1 BACH2 BAD BAG3 BAG6 BAHD1 BAP1 BARD1 BAZ1A BAZ1B BAZ2A BBX BCAR1 BCAR3 BCL11A BCL2L13 BCL7B BCL7C BCL9L BCLAF1 BCLAF3 BCOR BCORL1 BDP1 BEND3 BHLHE41 BICRA BIN1 BIRC6 BLM BLTP1 BLTP3B BLZF1 BMAL1 BMP2K BMS1 BNC1 BNIP2 BNIP3 BNIP3L BOD1L1 BORCS6 BPTF BRCA1 BRD1 BRD2 BRD3 BRD4 BRD7 BRD8 BRD9 BRF1 BRMS1L BRPF1 BRWD1 BSCL2 BUB1B BUD13 BZW1 C2CD2 C2CD5 CABIN1 CACHD1 CACTIN CAD CADPS CALD1 CAMK2D CAMK2G CAMKK2 CAMSAP2 CAMSAP3 CAPG CAPRIN1 CAPZA1 CARD10 CARMIL1 CASKIN2 CASP8AP2 CAST CAVIN1 CAVIN2 CBX4 CBX5 CBX8 CCAR1 CCAR2 CCDC102A CCDC149 CCDC6 CCDC61 CCDC71 CCDC82 CCDC86 CCDC9 CCNK CCNL1 CCNT2 CCT6A CD44 CD46 CDC42BPG CDC42EP1 CDC5L CDC6 CDCA3 CDCA7L CDH6 CDK10 CDK11B CDK12 CDK13 CDK14 CDK16 CDK17 CDK18 CDR2L CDS2 CDYL CEBPD CEBPZ CENPC CENPF CENPT CENPU CEP192 CEP55 CEP68 CEP95 CFAP36 CFAP69 CFH CFL1 CGN CGNL1 CHAF1A CHAF1B CHCHD6 CHD1 CHD2 CHD3 CHD4 CHD7 CHERP CHORDC1 CIAPIN1 CIBAR1 CIC CIT CIZ1 CKAP4 CLASP2 CLASRP CLDN4 CLINT1 CLIP1 CLIP2 CLK1 CLK2 CLK4 CLOCK CLPX CLSPN CMTM6 COBLL1 COG7 COIL COL17A1 COMMD6 COPA COX5B CPD CPNE1 CPNE3 CPSF3 CPSF7 CRACD CRACDL CROCC CRYBG1 CRYBG3 CSPP1 CSTF2 CSTF2T CSTF3 CTNND1 CTPS1 CTPS2 CTR9 CTTNBP2NL CUL4B CUX1 CWC22 CWC25 CXADR DAB2IP DBN1 DBR1 DCAF1 DCBLD2 DCLRE1A DDX10 DDX19B DDX20 DDX21 DDX23 DDX24 DDX31 DDX41 DDX42 DDX47 DDX54 DEDD DEK DENND2C DENND4B DENND4C DGAT1 DGCR8 DGKH DHX16 DHX37 DHX8 DHX9 DIABLO DIDO1 DKC1 DLC1 DLG5 DLGAP1 DLGAP5 DMTF1 DMWD DMXL1 DMXL2 DNAJA3 DNAJC1 DNAJC2 DNM3 DNMBP DNMT1 DNMT3A DNTTIP1 DNTTIP2 DOCK6 DOCK7 DOCK9 DOP1B DOT1L DPH7 DPY19L1 DROSHA DSCAML1 DSG2 DSN1 DST DSTN DTD1 DTNA DTX3L DUT DYNC1H1 DYNC1I2 DYNC1LI2 DZIP1 E4F1 EAF1 EDC3 EEF1AKMT4 EEF1B2 EEF1D EEF2 EEPD1 EFL1 EGFR EHBP1 EHBP1L1 EHMT1 EHMT2 EI24 EIF2AK3 EIF2B5 EIF3B EIF3J EIF4B EIF4G1 EIF5A2 EIF5B ELF4 ELL2 ELOA EMD EML3 EMSY ENAH ENO1 ENTREP3 EP400 EPB41 EPB41L1 EPB41L2 EPB41L5 EPC2 EPHA1 EPHA2 EPN2 EPRS1 EPS15 EPS8 EPS8L2 EPS8L3 ERBIN ERC1 ERCC5 ESCO1 ESF1 ESPL1 ESS2 ESYT2 ESYT3 ETV6 EXOC7 EXOSC2 EXOSC9 EZH2 F2RL1 FAM110C FAM133B FAM169A FAM241B FAM53C FAM76B FAM91A1 FARP1 FASN FBL FBRS FBRSL1 FBXO38 FEZ2 FGD4 FHL2 FIP1L1 FKBP8 FLNA FLNB FLOT1 FLRT3 FLVCR1 FMNL1 FNBP4 FNDC3B FOSL1 FOSL2 FOXK1 FOXK2 FRA10AC1 FRMD6 FRMD8 FTSJ3 FXR1 FYB2 FYTTD1 FZD6 G6PD GAB1 GABBR1 GAK GAPDH GARRE1 GARS1 GATAD2A GBF1 GEMIN5 GEMIN7 GGA3 GGT7 GIGYF2 GIT1 GIT2 GJA1 GLCE GLE1 GLRX3 GLS GMPR2 GNAS GNL1 GNL2 GNL3 GOLGA2 GOLGA4 GOLGA5 GOLGB1 GOLIM4 GOLM1 GOLM2 GOLPH3L GON4L GORASP1 GORASP2 GPAM GPAT3 GPATCH4 GPATCH8 GPHN GPRC5A GPRC5C GRAMD1A GRIP1 GSE1 GTF2F1 GTF2F2 GTF3C1 GTF3C2 GYG2 GYS1 H1-4 HADH HARS1 HAUS7 HDAC1 HDAC2 HDAC7 HDGFL2 HEATR5B HEATR6 HEBP2 HECTD1 HECTD4 HERC4 HES1 HIPK1 HIRIP3 HIVEP2 HJURP HMG20A HMGCR HMGN1 HNF1B HNRNPA2B1 HNRNPA3 HNRNPAB HNRNPC HNRNPD HNRNPK HNRNPL HNRNPM HNRNPR HNRNPUL2 HOMER3 HP1BP3 HPS3 HS1BP3 HSF1 HSP90AA1 HSP90AB1 HSPA5 HSPB1 HSPB6 HTATSF1 HTT HYCC2 IFT43 IGF2BP2 IKBKG IKZF2 IL1RAP IL6ST INCENP ING5 INO80 INO80B INTS10 INTS12 INTS13 INTS9 IQGAP2 IRF2BP1 IRF2BP2 IRF9 IRS2 IST1 ITGB4 ITPR3 ITPRID2 ITSN1 ITSN2 IVNS1ABP IWS1 JADE1 JMJD1C JMY JUN JUNB KANK2 KANSL1 KANSL3 KAT14 KAT6A KAT6B KAT7 KAT8 KCNK5 KDM2A KDM2B KGD4 KHDRBS1 KIAA0930 KIAA1217 KIDINS220 KIF11 KIF15 KIF1B KIF20A KIF20B KIF22 KIF23 KIF26B KLC1 KLC2 KLC3 KLC4 KLF16 KLF3 KLHL3 KMT2A KMT2B KMT2C KMT2E KMT5B KNOP1 KPNA3 KPNA6 KRI1 KRT1 KRT14 KRT5 KRT7 KRT8 KSR1 L3MBTL1 L3MBTL3 LAD1 LAMB1 LARP1 LARP4 LARP6 LAS1L LATS2 LCMT1 LCOR LDB1 LDLR LEMD3 LENG8 LEO1 LIG1 LIG3 LIMA1 LIMCH1 LIMD1 LIN54 LIN9 LMNA LMNB1 LMO7 LMTK2 LNPK LPIN3 LRATD2 LRCH1 LRCH3 LRFN4 LRPAP1 LRRC61 LRRFIP1 LSR LUC7L3 LUZP1 MACF1 MAGOH MAK16 MAN2C1 MAP1B MAP2 MAP3K1 MAP3K11 MAP3K21 MAP3K4 MAP3K7 MAP4 MAP4K2 MAP4K5 MAP7D1 MAPK1 MAPK6 MAPKAP1 MARCKS MARCKSL1 MAST2 MAST4 MATR3 MBD2 MCC MCL1 MCM2 MCM3 MCM4 MCMBP MCPH1 MCRIP1 MCRIP2 MCRS1 MDC1 MDFIC MDH1 MDM2 MDN1 MEAF6 MECOM MECP2 MED1 MED14 MED19 MED24 MED26 MELK MEPCE MEX3C MFAP1 MFF MFSD11 MFSD6 MGA MGRN1 MIA2 MICAL3 MICALL1 MICALL2 MIDEAS MINK1 MIS18A MIS18BP1 MISP MKI67 MLF2 MLLT1 MLLT6 MPDZ MPHOSPH10 MPHOSPH8 MPRIP MPZL1 MREG MRM1 MROH1 MRTO4 MSH6 MSL1 MSL3 MTA1 MTA2 MTDH MTFR1 MTRES1 MTSS1 MTX1 MYBBP1A MYC MYCBP2 MYEF2 MYH14 MYNN MYO5A MYO6 MYO9A MYO9B MYOF NAA10 NAA15 NAB2 NADK NAV1 NBN NCAPG NCAPH NCBP3 NCOA2 NCOA5 NCOR1 NCOR2 NDRG1 NDRG2 NDRG3 NDUFB10 NDUFV3 NECTIN1 NEDD4L NES NEURL4 NEXN NF1 NFIA NFIB NFIC NFIL3 NFKB2 NFRKB NGDN NGRN NHERF1 NHERF2 NHSL3 NIFK NIPBL NKAP NKTR NME1 NME2 NMNAT1 NMT1 NOC2L NOL6 NOL7 NOL8 NOLC1 NOM1 NOP14 NOP2 NOP53 NOP56 NPAT NPM1 NPM3 NRBP1 NRG1 NSD2 NSFL1C NSRP1 NUB1 NUCB1 NUCKS1 NUCLEOLIN NUDC NUFIP1 NUFIP2 NUMA1 NUP133 NUP153 NUP214 NUP35 NUP88 NUP98 OARD1 OBI1 OCLN OPA1 OPTN ORC1 ORC2 OSBP OSBPL10 OSBPL3 OSBPL7 OSBPL8 OSR2 OTUD5 OXR1 PA2G4 PAF1 PAK2 PAK6 PALB2 PALLD PALM PALM2AKAP2 PALS1 PAPOLG PARD3 PARG PATL1 PAXBP1 PBRM1 PCDH7 PCDHAC2 PCDHGA4 PCF11 PCGF6 PCM1 PCNX1 PCNX3 PCYT1A PDCD11 PDCL3 PDE12 PDE3A PDHA1 PDLIM1 PDS5B PDXDC1 PDZD8 PEAK1 PES1 PFKP PGAM1 PHC1 PHC2 PHC3 PHF10 PHF12 PHF14 PHF2 PHF20L1 PHF3 PHIP PHKA2 PHLDB1 PHLDB2 PHRF1 PHYHIPL PI4KB PIEZO1 PIF1 PIK3C2B PIP5K1A PITPNM1 PKD2 PKMYT1 PKP2 PKP3 PKP4 PLAA PLCB3 PLCG1 PLD1 PLEC PLEKHA2 PLEKHA4 PLEKHA6 PLEKHA7 PLEKHG1 PLEKHG3 PLPP1 PLPP3 PML PNISR PNN PNPLA6 PNPLA7 PNPO POLA2 POLD3 POLDIP3 POLR1F POLR1G POLR2A POLR3E POLR3G POM121C PPAN PPFIA1 PPFIBP1 PPHLN1 PPIG PPIP5K2 PPL PPM1D PPM1G PPM1H PPME1 PPP1CC PPP1R10 PPP1R12A PPP1R14B PPP1R37 PPP1R3D PPP1R9A PPP1R9B PPP2R5D PPP4R2 PPP6R1 PPP6R2 PPP6R3 PPRC1 PRCC PRDM2 PRKAA1 PRKCD PRKCI PRKD2 PRKD3 PRP4K PRPF3 PRPF31 PRPF40A PRPF40B PRPSAP1 PRR11 PRR12 PRR14 PRR14L PRRC2A PRRC2B PRRC2C PSEN1 PSIP1 PSMA1 PSMB10 PSME3IP1 PTDSS1 PTGES3 PTK2 PTK2B PTPN1 PTPN12 PTPN13 PTRH2 PURB PUS7 PWP1 QRICH1 QSER1 R3HDM1 RAB10 RAB11FIP1 RAB11FIP5 RAB3IP RAB8B RABGEF1 RABL6 RAD18 RAD21 RAD23A RAD23B RAF1 RAI14 RALGAPA1 RALGAPB RALGPS2 RALY RANBP10 RANBP2 RANBP3 RAPGEF2 RAPGEF5 RAPGEF6 RAPH1 RASSF1 RB1 RB1CC1 RBBP5 RBBP6 RBBP8 RBIS RBL1 RBL2 RBM10 RBM12B RBM14 RBM15 RBM15B RBM17 RBM19 RBM23 RBM25 RBM26 RBM28 RBM39 RBM45 RBM5 RBM6 RBM8A RBMX RCOR1 RCOR2 RCOR3 RECQL5 REEP3 RELCH REPS1 RETREG3 REV1 REV3L REXO1 REXO4 RFC1 RFX7 RGL2 RHBDF1 RHBDF2 RIF1 RIMS2 RIN3 RIOK3 RIOX1 RIPK2 RLF RLIM RNF113A RNF169 RNF19A RNF20 ROBO1 RPL13 RPL14 RPL15 RPL18A RPL19 RPL27A RPL3 RPL34 RPLP0 RPLP2 RPRD2 RPS20 RPS3 RPS5 RPS6 RPS6KA3 RPS6KC1 RPSA RPTOR RRAGC RRM2 RRN3 RRP1 RRP12 RRP1B RRP8 RRP9 RSBN1 RSF1 RSL1D1 RTKN RTN4 RUNX1 RUNX2 RYBP SACK1B SACK1G SACK1H SAFB SAFB2 SALL1 SAMD4A SAMD4B SAP130 SART1 SASS6 SATB2 SAV1 SCAF1 SCAF11 SCD SCG2 SCRIB SDAD1 SEC16A SEC22B SEC31A SEC63 SEPTIN8 SERBP1 SETD1A SETD2 SETD3 SETDB1 SETX SF3A1 SF3B1 SF3B2 SFPQ SFSWAP SFT2D2 SGO2 SGPP1 SGSM1 SH2D5 SH3BP1 SH3BP2 SH3BP5L SH3GL1 SH3PXD2A SHB SHKBP1 SIMC1 SIN3A SIPA1 SIPA1L1 SIPA1L3 SIRT2 SKAP2 SKI SLAIN2 SLC12A2 SLC12A7 SLC16A1 SLC1A5 SLC20A1 SLC20A2 SLC2A1 SLC38A7 SLC39A10 SLC43A3 SLC45A4 SLC4A2 SLC4A7 SLC5A3 SLC6A6 SLC6A8 SLC7A1 SLC7A2 SLC9A1 SLMAP SLTM SLU7 SLX4 SMARCA4 SMARCA5 SMARCAD1 SMARCC1 SMARCC2 SMC6 SMCHD1 SMCR8 SMG7 SMIM13 SMPD4 SNAI1 SNAP23 SND1 SNIP1 SNRNP200 SNRNP70 SNX2 SNX8 SNX9 SON SORBS1 SORBS2 SOS1 SPAG9 SPDL1 SPEN SPG21 SPICE1 SPIRE1 SPP1 SPRY1 SPTAN1 SPTBN1 SRBD1 SRC SRCAP SREBF1 SRF SRFBP1 SRPK2 SRPRA SRPRB SRRM1 SRRM2 SRRT SRSF1 SRSF10 SRSF11 SRSF2 SRSF4 SRSF5 SRSF7 SRSF9 SSR3 STAT3 STEAP1 STIM1 STIP1 STK11IP STK24 STK39 STMN1 STOML2 STRN STRN3 STX12 STX7 STXBP3 STXBP5 SUB1 SUDS3 SUGP2 SUN1 SUPT20H SUPT5H SUPT6H SUPT7L SVIL SYAP1 SYNCRIP SYNE2 SYNJ2 SYNPO SYTL1 SYTL2 SYTL4 TACC2 TACC3 TAF2 TAF9 TAGLN2 TAOK1 TASOR TASOR2 TBC1D1 TBC1D16 TBC1D24 TBC1D30 TBC1D5 TBX2 TC2N TCEA1 TCF20 TCF25 TCF7L2 TCOF1 TDP1 TERF1 TERF2 TERF2IP TET2 TET3 TEX2 TFAP4 TFIP11 TFPT TFRC TGFB1I1 TGM2 TGS1 THAP4 THOC2 THOC5 THRAP3 THSD1 THUMPD1 TICRR TIGD2 TIMELESS TINF2 TJP1 TJP2 TJP3 TKT TLE4 TLN2 TMC6 TMCC1 TMEM131 TMEM139 TMEM160 TMEM176B TMEM185A TMEM201 TMEM245 TMEM41B TMEM45B TMEM51 TMF1 TMPO TNFAIP3 TNIK TNIP2 TNRC18 TOB2 TOM1 TOMM22 TOMM34 TOMM70 TONSL TOP1 TOP2A TOP2B TOPORS TOR1AIP1 TOR1AIP2 TOX4 TP53BP1 TP53BP2 TPR TPRN TPX2 TRA2A TRA2B TRAIP TRERF1 TRIM24 TRIM28 TRIM47 TRIO TRIP11 TRIP12 TRMT1L TRMT2A TRPM7 TRPS1 TSC2 TSC22D4 TTC14 TTC9 TTF1 TTF2 TUBGCP5 TYSND1 U2AF1 U2AF2 U2SURP UBA5 UBAC1 UBAP2L UBE2J1 UBE2O UBE4B UBN1 UBR1 UBR4 UBR5 UBXN7 UFL1 UHRF1 UNC13B UPP1 USO1 USP1 USP14 USP24 USP28 USP36 USP39 USP42 USP43 USP5 USP6NL UTP14A UTP18 UTP3 VAMP3 VANGL1 VAPB VAX2 VCAN VCL VGF VIM VIRMA VPS13C VPS35 WAC WBP11 WDR20 WDR33 WDR43 WDR46 WDR59 WDR7 WDR75 WIPF2 WIZ WNK1 WRAP53 WRN WTAP WWC2 XPC XPR1 XRN2 YAP1 YEATS2 YTHDC1 ZBED4 ZBTB1 ZBTB17 ZBTB20 ZBTB40 ZBTB44 ZBTB49 ZBTB7A ZC3H11A ZC3H13 ZC3H14 ZC3H18 ZC3H3 ZC3H4 ZC3H6 ZC3HC1 ZCCHC7 ZCCHC8 ZDHHC23 ZDHHC5 ZFC3H1 ZFHX3 ZFP36 ZFP36L1 ZFP36L2 ZFR ZFYVE16 ZFYVE26 ZFYVE9 ZHX2 ZHX3 ZKSCAN2 ZMYM4 ZMYM6 ZMYND8 ZNF106 ZNF148 ZNF174 ZNF2 ZNF217 ZNF22 ZNF276 ZNF280C ZNF292 ZNF318 ZNF326 ZNF335 ZNF362 ZNF385C ZNF407 ZNF408 ZNF444 ZNF469 ZNF516 ZNF532 ZNF592 ZNF609 ZNF638 ZNF639 ZNF687 ZNF75D ZNF768 ZNF777 ZNHIT3 ZRSR2 ZYX ZZZ3
Column: 13071_2024_6273_MOESM2_ESM.xlsx-Sheet1-Unnamed_7

Genes (919): AAK1 AATF ABI1 ABL2 ACACA ACBD5 ACSS2 ACTA1 ACTG1 ADAR ADD2 ADGRE5 ADO ADRM1 AFAP1 AFDN AFF4 AFG2A AFTPH AHCTF1 AHNAK2 AJUBA AKAP10 AKAP12 AKAP13 AKAP8 AKT1S1 ALAD ALDOA ALKBH5 ALKBH8 ALS2 ALS2CL ANKLE2 ANKRD17 ANKS3 ANKZF1 ANLN ANO8 AP3D1 APEX1 ARFGAP1 ARFGAP2 ARFGEF1 ARFGEF2 ARHGAP12 ARHGAP23 ARHGAP29 ARHGAP32 ARHGEF12 ARHGEF2 ARHGEF28 ARHGEF5 ARHGEF7 ARID1A ARID3A ASAP2 ASB3 ASNS ASPH ASXL1 ATAD2B ATE1 ATG2B ATL3 ATP1A1 ATP5F1A ATP5F1C ATP8B2 ATRX ATXN1L ATXN2 ATXN2L BABAM1 BACH2 BAD BAG3 BAG6 BAHD1 BAIAP2 BASP1 BCAR1 BCL11A BCLAF1 BCR BET1 BICC1 BICD2 BIRC6 BLOC1S3 BLTP1 BNIP2 BOD1L1 BRD4 BRD7 BRWD1 BSCL2 BTRC BUB1B BUD13 BZW1 CABIN1 CAD CALD1 CALU CAMK2D CAMK2G CAMSAP2 CAMSAP3 CAPZA1 CARD10 CARD11 CARHSP1 CARMIL1 CASC3 CASKIN2 CASP8AP2 CAST CAVIN1 CAVIN2 CCDC149 CCDC167 CCDC6 CCDC9 CCT4 CCT6A CD2AP CDAN1 CDC25C CDC42EP1 CDC42EP4 CDK12 CDK14 CDK18 CDR2L CDS2 CEBPD CEBPZ CENPT CEP170B CEP43 CEP55 CERT1 CGN CHD3 CHMP2B CKAP4 CLASP1 CLASP2 CLASRP CLDN3 CLDN4 CLINT1 CLIP1 CLIP2 CMC2 COBLL1 COIL COL17A1 COMMD6 COPA COPB2 COX20 CRACDL CRYBG3 CTR9 CTRC CTTN CUX1 CXADR CYBC1 DAB2IP DBNL DBR1 DDX10 DDX20 DDX21 DDX39B DEK DENND4A DENND4C DENND5A DENR DHX57 DICER1 DLGAP4 DMXL1 DMXL2 DNAJB2 DNAJC2 DNAJC21 DNM3 DNMT1 DOCK7 DOCK9 DOP1B DSC2 DSG2 DTD1 DTL DTX3L DUSP9 DUT DYNC1H1 DYNC1LI1 DYNC1LI2 E2F3 EEF1B2 EEF1D EEF2 EEF2K EGFR EGLN1 EHBP1 EHBP1L1 EHD2 EHD3 EIF2AK3 EIF2B5 EIF3B EIF3D EIF3F EIF3H EIF3J EIF4A3 EIF4B EIF4ENIF1 EIF4G1 EIF4G3 EIF5 EIF5A2 EIF5B ELAC2 ELF2 EMB EML3 EP400 EPB41L1 EPB41L2 EPHA2 EPHB4 EPRS1 EPS15 EPS8 EPS8L2 EPS8L3 ERC1 ERRFI1 ESF1 ESYT1 ETV6 EXO1 F2RL1 FAF1 FAM133B FAM89A FASN FBF1 FGFR3 FHIP1B FHL2 FHOD1 FIP1L1 FKBP15 FKBP3 FLNA FMNL2 FNBP1L FNIP1 FOXA1 FOXP4 FRMD6 FRMD8 FRYL FZR1 G3BP1 GABBR1 GARRE1 GARS1 GBF1 GEMIN5 GGA2 GGA3 GIGYF2 GIT1 GLCCI1 GLRX3 GLS GLUD1 GMPS GNL1 GNL3 GOLIM4 GOLM2 GPAT3 GPI GRAMD1A GRAMD1B GRAMD2B GRIP1 GSK3A GTF3C1 GYS1 H1-3 H1-4 HACD3 HADH HAUS7 HDAC6 HDAC7 HDGF HECTD1 HIPK1 HIRIP3 HIVEP1 HJURP HMGN1 HNRNPA1 HNRNPC HNRNPM HOMER3 HSD17B12 HSD17B4 HSDL2 HSF1 HSP90AA1 HSP90AB1 HSPA4 HSPB1 HTATSF1 HTT HUWE1 IDH3G IGF2R IGFBP3 IKBKG IL4R ILDR2 INCENP INPPL1 INTS1 INTS12 IQSEC1 IREB2 IRS2 IRX5 IST1 ITGA5 ITGB1 ITGB4 ITPR3 IVNS1ABP JADE1 JAK3 JMY JPT1 JUN KATNIP KCNK1 KHDRBS1 KHNYN KIAA0586 KIAA0930 KIAA1217 KIF15 KIF1B KIF1C KIF21A KIF23 KIF26B KIF4A KLC1 KLC4 KLF3 KLHL3 KMT2A KPNA2 KRT1 KRT5 L3MBTL3 LAD1 LARP1 LARP4 LARP4B LATS2 LCMT1 LCOR LCP1 LEO1 LETM1 LIG1 LIMCH1 LIN37 LIN9 LMO7 LNPK LPIN3 LRATD1 LRCH1 LRRC47 LRRFIP1 LSM14A LTBR LUC7L3 MAD1L1 MAP1B MAP2 MAP2K2 MAP2K7 MAP3K2 MAP3K3 MAP4 MAP7D1 MARCKS MARCKSL1 MARK2 MAST2 MATR3 MAZ MCL1 MCRIP1 MDC1 MECP2 MED1 MED14 MEPCE MET MEX3C MIA2 MICALL1 MIOS MIS18BP1 MISP MKI67 MNMIP1 MON2 MPDZ MPHOSPH8 MPRIP MRTFA MTARC1 MTCL1 MTDH MTFR1L MYBBP1A MYBL2 MYC MYCBP2 MYO10 MYO5A MYO9B MYOF NAP1L4 NAV1 NCAPG NCK1 NCKAP5L NCKIPSD NCOA2 NDRG1 NDRG2 NDRG3 NEK1 NES NEXN NF1 NFATC2 NFIA NFIB NFIL3 NGRN NHERF1 NHSL3 NIFK NIPBL NKTR NMD3 NME1 NME2 NMT1 NOL10 NOL8 NOLC1 NOP2 NOP56 NPAT NRBP1 NRG1 NSFL1C NSUN2 NUCKS1 NUCLEOLIN NUDC NUFIP2 NUP188 NUP214 NUP50 NUP88 NUP98 OBI1 OCLN OGFR ONECUT1 ORC1 ORC6 OSBPL3 OSBPL7 OSBPL8 OTUD5 OTUD7B OXR1 PA2G4 PACS1 PAG1 PAK2 PAK4 PALLD PALMD PAN3 PANK2 PARD6B PARG PATL1 PAXX PCDH1 PCF11 PCK2 PCM1 PCYT1A PDCD4 PDHA1 PDLIM2 PDS5B PDXDC1 PEA15 PEX14 PGAM1 PGM3 PHACTR4 PHB2 PHF10 PHF2 PHF3 PHLDB1 PHLPP2 PHYHIPL PI4KB PIANP PIK3AP1 PINX1 PITPNM1 PITPNM2 PKM PLA2G4A PLAA PLCB3 PLCD3 PLEC PLEKHA1 PLEKHA4 PLEKHG3 PLEKHN1 PLPP1 PLPP3 PNN POLR1F POLR1G POM121C PPFIA1 PPM1G PPM1H PPP1R12A PPP1R1A PPP1R2 PPP1R21 PPP1R3C PPP1R3D PPP1R7 PPP1R9A PPP2R5A PPP2R5E PPP3CB PPP4R2 PPP6R1 PPP6R3 PRKAA1 PRKAR2B PRKCI PRKD2 PRKD3 PROB1 PRPSAP2 PRR14 PRR14L PRRC2B PRRC2C PRRG4 PSIP1 PSMD1 PSMD4 PSME3IP1 PTAR1 PTGES3 PTK2B PTPN12 PTPN13 PTPRZ1 PTS PUS7 PVR PWP1 QRICH1 R3HDM1 RAB10 RAB11FIP1 RAB11FIP2 RAB34 RAB37 RAB3GAP2 RAB3IL1 RAB8B RABGAP1 RABGAP1L RABGEF1 RABL6 RACGAP1 RAD23A RAF1 RAI14 RALBP1 RALGAPA1 RALGPS2 RANBP2 RANBP3 RAPGEF1 RAPGEF2 RAPGEF5 RAPGEF6 RAPH1 RASA3 RB1 RBBP6 RBM12B RBM25 RBM7 RBSN RECQL REPS1 RETREG3 RFX5 RHBDF2 RIC8A RICTOR RIF1 RILPL1 RIOK1 RIPK4 RIPOR1 RNF126 RPA1 RPAP2 RPL10 RPL17-C18orf32 RPL19 RPL34 RPLP2 RPS29 RPS3 RPS3A RPS6 RPS6KA3 RPS6KB1 RRAGC RRP15 RSF1 RSL1D1 RTKN RTKN2 RTN4 RUBCN RUNX1 SACK1B SACK1H SAMD4A SAP130 SASS6 SATB2 SBNO1 SCAF11 SCD SCEL SCG2 SCNM1 SDC1 SEC16A SEC31A SEC61B SEC62 SEC63 SEMA4B SEPTIN2 SEPTIN7 SEPTIN9 SERBP1 SERGEF SERINC1 SESN1 SET SETD2 SF3B1 SH2D3A SH3BP1 SH3BP2 SH3BP5L SH3GL1 SH3RF1 SHB SHROOM2 SIPA1L3 SIRT1 SKA3 SKP1 SLC12A2 SLC12A4 SLC12A7 SLC1A5 SLC20A2 SLC25A24 SLC2A13 SLC35E1 SLC39A6 SLC4A7 SLC5A6 SLC7A2 SLC7A8 SLC9A1 SLIRP SLK SMARCC2 SMG5 SNAP23 SNRPD2 SNTB2 SNUPN SNX2 SNX8 SON SORBS2 SOS1 SOX6 SPAG9 SPATS2L SPDL1 SPECC1 SPEN SPG21 SPINT1 SPP1 SPTAN1 SPTBN1 SQSTM1 SRFBP1 SRPK1 SRPK2 SRPRA SRPRB SRRM2 SRRT SRSF11 SSR3 STAMBPL1 STAT3 STIM1 STK10 STK24 STK3 STK4 SUB1 SUGP2 SUPT5H SUPV3L1 SYAP1 SYNE2 SYNPO SYTL2 SZT2 TAB3 TAGLN2 TAOK1 TASOR2 TBC1D10A TBC1D16 TCEA1 TCP1 TDP1 TES TEX55 TGFB1I1 TGFBR2 THOC2 THRAP3 TICRR TIMM8A TJAP1 TJP1 TJP2 TJP3 TMED7 TMEM131 TMEM139 TMEM201 TMF1 TMPO TNFAIP3 TNIP2 TNRC18 TNRC6A TNS4 TOB2 TOM1 TOMM34 TOP2A TOR1AIP1 TP53BP1 TP53BP2 TPM1 TPR TRAF7 TRAFD1 TRIM33 TRIM47 TRIOBP TRIP10 TRMT1L TTC1 TTC4 TTK TXLNA U2AF1 UBA1 UBA5 UBAC1 UBAP1 UBAP2L UBE2E3 UBE2O UBE2V1 UBE3A UBE4B UBN1 UBR4 UBXN4 UFD1 UHRF2 UNC13B USB1 USO1 USP1 USP10 USP24 USP47 USP54 UTP14A UTP18 UTP6 VAMP7 VANGL1 VAPA VCAN VCL VCP VGF VGLL4 VIM VIRMA VPS26A VPS4A VPS4B VPS51 VWA8 WBP11 WDR7 WDR77 WDTC1 WFS1 WTAP WWC1 XPC XRCC1 YAP1 YBX1 YEATS2 YRDC YTHDC1 YTHDC2 ZBTB5 ZC3H11A ZC3H13 ZC3H14 ZC3H18 ZC3H3 ZCCHC17 ZCCHC7 ZCCHC8 ZDHHC2 ZFC3H1 ZFHX3 ZFP36L1 ZFP36L2 ZFYVE16 ZKSCAN2 ZMYM4 ZNF22 ZNF395 ZNF592 ZNF598 ZNF609 ZNRF2 ZYX
Column: 13071_2024_6273_MOESM3_ESM.xlsx-Sheet1-Unnamed_7

Genes (386): ACSS2 ACTA1 ACTG1 ADO ADRM1 AFDN AFF4 AHNAK2 AKAP12 AKAP13 AKAP8 ALKBH8 ANLN AP3D1 APEX1 ARFGAP2 ARFGEF1 ARFGEF2 ARHGAP12 ARHGAP23 ARHGAP29 ARHGEF12 ARHGEF2 ARHGEF28 ARHGEF5 ARHGEF7 ARID1A ATAD2B ATE1 ATG2B ATP5F1C ATRX ATXN2 ATXN2L BACH2 BAD BAG3 BAG6 BAHD1 BNIP2 BOD1L1 BRD7 BSCL2 BUD13 BZW1 CAD CAMK2D CAMK2G CAMSAP2 CAMSAP3 CARD10 CARMIL1 CASKIN2 CAST CCDC149 CCDC6 CCT6A CDC42EP1 CDK18 CDR2L CEBPD CEBPZ CEP55 CGN CKAP4 CLDN4 CLIP1 CLIP2 COBLL1 COIL COPA CRACDL CRYBG3 DBR1 DDX10 DDX21 DEK DENND4C DNAJC2 DNM3 DOCK7 DTD1 DTX3L DUT DYNC1LI2 EEF1B2 EEF1D EHBP1 EHBP1L1 EIF2AK3 EIF2B5 EIF3B EIF3J EIF4B EIF5A2 EIF5B EML3 EP400 EPB41L1 EPB41L2 EPRS1 EPS15 EPS8L2 EPS8L3 ERC1 ESF1 ETV6 FASN FHL2 FIP1L1 FLNA FRMD8 GABBR1 GARS1 GGA3 GIGYF2 GIT1 GLRX3 GLS GOLIM4 GPAT3 GRAMD1A GRIP1 GYS1 HADH HAUS7 HECTD1 HIPK1 HIRIP3 HMGN1 HNRNPC HNRNPM HOMER3 HSPB1 IKBKG INCENP INTS12 IST1 ITGB4 ITPR3 IVNS1ABP JADE1 JMY JUN KHDRBS1 KIAA0930 KIAA1217 KIF15 KIF1B KIF23 KIF26B KLC1 KLF3 KLHL3 KMT2A KRT1 KRT5 LAD1 LARP1 LATS2 LCMT1 LCOR LEO1 LIG1 LIMCH1 LIN9 LMO7 LPIN3 LRCH1 LUC7L3 MAP1B MAP2 MAP4 MARCKS MARCKSL1 MATR3 MCL1 MCRIP1 MECP2 MED1 MED14 MEPCE MEX3C MICALL1 MISP MPHOSPH8 MTDH MYBBP1A MYC MYCBP2 NAV1 NCAPG NCOA2 NDRG1 NDRG2 NES NEXN NF1 NFIA NFIB NGRN NME1 NME2 NMT1 NOL8 NOLC1 NRBP1 NSFL1C NUCKS1 NUCLEOLIN NUDC NUFIP2 NUP98 OCLN ORC1 OSBPL3 OSBPL7 OSBPL8 OXR1 PAK2 PALLD PARG PCYT1A PDHA1 PDS5B PDXDC1 PGAM1 PHF10 PHF2 PHLDB1 PITPNM1 PLAA PLCB3 PLEKHG3 PLPP1 PLPP3 POLR1F POLR1G PPM1G PPM1H PPP1R12A PPP1R3D PPP1R9A PPP6R1 PRKAA1 PRKCI PRKD2 PRKD3 PRRC2B PRRC2C PSIP1 PSME3IP1 PTK2B PTPN12 PTPN13 PUS7 QRICH1 RAB11FIP1 RAB8B RABGEF1 RAD23A RAF1 RALGPS2 RANBP2 RANBP3 RAPGEF6 RAPH1 RB1 RBBP6 REPS1 RHBDF2 RIF1 RPL19 RPL34 RPLP2 RPS3 RPS6 RPS6KA3 RSL1D1 RTKN RTN4 RUNX1 SACK1B SACK1H SAMD4A SASS6 SATB2 SCD SCG2 SEC16A SEC31A SEC63 SERBP1 SETD2 SF3B1 SH3BP1 SH3BP5L SH3GL1 SIPA1L3 SLC1A5 SLC7A2 SNAP23 SNX2 SNX8 SON SORBS2 SOS1 SPAG9 SPDL1 SPEN SPG21 SPP1 SPTAN1 SPTBN1 SRFBP1 SRPK2 SRPRA SRPRB SSR3 STAT3 STIM1 STK24 SUB1 SUGP2 SUPT5H SYAP1 SYNE2 SYTL2 TAGLN2 TBC1D16 TCEA1 TGFB1I1 THOC2 THRAP3 TICRR TJP1 TJP2 TJP3 TMEM131 TMEM139 TMEM201 TMPO TNFAIP3 TNRC18 TOB2 TOM1 TOMM34 TOP2A TP53BP1 TP53BP2 TPR TRIM47 U2AF1 UBA5 UBAC1 UBAP2L UBE2O UBR4 UNC13B USO1 USP24 UTP14A UTP18 VANGL1 VCAN VCL VGF WBP11 WDR7 WTAP XPC YAP1 YTHDC1 ZC3H11A ZC3H13 ZC3H3 ZCCHC7 ZCCHC8 ZFC3H1 ZFP36L1 ZFYVE16 ZKSCAN2 ZNF22 ZNF592 ZNF609 ZYX
Column: 13071_2024_6273_MOESM4_ESM.xlsx-Sheet1-Unnamed_3

Paper: PMC11031963
